Paper: PMC7053375
Gene lists read by software from the paper's tables and supplementary files (Rummagene). Names were converted to human gene symbols, whatever the organism studied; row order is not kept.

Column: Data_Sheet_1.docx-3-Gene_Symbol
Caption: comparative analysis. Different types of elements were identified according to the results of RepeatMasker (**Table S1**)  Click here for additional data file
Genes (112): ABCF1, ABHD16A, AGER, AGPAT1, AIF1, APOM, ATAT1, ATF6B, ATP6V1G2, B3GALT4, BAG6, BRD2, BTNL2, BTNL3, C2, C4A, C6orf136, CCHCR1, CDSN, CFB, CLIC1, COL11A2, CSNK2B, DAXX, DDAH2, DDR1, DDX39B, DHX16, EGFL8, EHMT2, ELOVL5, FKBPL, FLOT1, GABBR1, GCLC, GNL1, GPANK1, GTF2H4, HLA-DMA, HLA-DOB, HLA-DRB4, HSD17B8, HSPA1L, IER3, LSM2, LST1, LTA, LTB, LY6G5B, LY6G5C, LY6G6C, LY6G6D, LY6G6F, MCCD1, MDC1, MICB, MOG, MPIG6B, MSH5, MUCL3, NCR3, NELFE, NEU1, NFKBIL1, NOTCH4, NRM, PBX2, PFDN6, POLR1H, PPP1R10, PPP1R11, PPP1R18, PPT2, PRR3, PRRT1, PSMB8, PSMB9, PSORS1C2, RGL2, RING1, RNF39, RNF5, RPP21, RPS18, RXRB, SAPCD1, SFTA2, SKIC2, SLC26A3, SLC39A7, SLC44A2, TAP1, TAP2, TAPBP, TCF19, TNF, TNXB, TRIM10, TRIM15, TRIM26, TRIM31, TRIM39, TRIM40, TSBP1, TUBB, VARS1, VPS52, VWA7, WDR46, ZBTB12, ZBTB22, ZFP57

Column: Data_Sheet_1.docx-4-Anti_Codon
Caption: comparative analysis. Different types of elements were identified according to the results of RepeatMasker (**Table S1**)  Click here for additional data file
Genes (11): ATM, FBN2, FLVCR2, GCA, GCG, GUCY2C, ITGA2B, QPCT, SFXN1, TAT, TSHZ1
